Source: Rummagene, which extracts columns of genes from supplementary tables. Genes are given as human symbols even where the study used another organism, and not in the table's order.

Genes (6): MTARC2, ZNF831, TRIM44, RBFOX1, ZNF202, FGGY
Column: v1.xml-Table_2-Position_kb

Paper: PMC3388725
